Paper: PMC7238006
Gene lists read by software from the paper's tables and supplementary files (Rummagene). Names were converted to human gene symbols, whatever the organism studied; row order is not kept.

Column: pharmaceutics-12-00362.nxml--Formulation
Caption: %, and F12 (Caryol 90/Kolliphor EL/PPD = 54/36/10, weight %) when dispersed in water (**Table 2**)  Weight compositions and particle sizes of PSP formulationsF1F2F3F4F5F6F7F8F9F10F11F12
Genes (10): F10, F5, F11, F2, F3, F7, F9, F8, F12, ATP5PF
